Paper: PMC6777998 (part 4 of 4)
Source: Rummagene, which extracts columns of genes from supplementary tables. Genes are given as human symbols even where the study used another organism, and not in the table's order.

Column: PCMR-32-792.nxml--Gene
Caption: and co‐regulated. Using a threshold for the ChIP‐seq analysis of a peak score above **1**  Triplicate RNA‐seq data from a 501mel cell line inducibly expressing murine FLAG‐tagged MITF (501mel iMITF) in response to 100 ng doxycycline for 24 or 48 hr. Fold change in mRNA levels from indicated genes is presented relative to expression in uninduced cellsMITFPFKFB4NDRG1SLC8A2SLC5A9GBE1VEGFAMitf‐FLAG
Genes (7): VEGFA SLC8A2 NDRG1 GBE1 SLC5A9 MITF PFKFB4
